Source: Rummagene, which extracts columns of genes from supplementary tables. Genes are given as human symbols even where the study used another organism, and not in the table's order.

Genes (848): AADAT AATF ABCA13 ABCB10 ABCC4 ABCD3 ABHD10 ACADM ACAP3 ACTA1 ACTC1 ACTG2 ADAMTS12 ADAMTS15 ADAMTS2 ADAMTSL1 ADCYAP1R1 ADGRB2 ADGRB3 ADORA1 ADPRS AFF3 AGPAT3 AHNAK AJUBA AKR1C1 AKT3 ALDH5A1 ALPK2 ALX1 AMER2 AMIGO3 AMPD2 ANAPC13 ANGPT1 ANGPTL7 ANKRD1 ANKRD42 ANKRD45 ANP32E ANXA1 ANXA2 ANXA5 ANXA6 APCDD1 APLF APLN AQP1 ARAP2 ARHGAP29 ARHGAP6 ARHGEF11 ARHGEF4 ARHGEF7 ARID5B ARK2C ARMCX1 ARPC5 ASAH2B ASB2 ASCL1 ASIC1 ASPG ATF3 ATP10D ATP6V0E2 ATP7A AXL B3GNT5 BAALC BACH2 BAG1 BAIAP2 BCHE BCL10 BCL2 BEND6 BEX1 BICC1 BIVM BMI1 BMPR1B BNC1 BORCS6 BPNT1 BSDC1 BTBD3 BTBD6 BTG3 C11orf96 C1QTNF3 C1orf159 C1orf198 C1orf216 C1orf35 C1orf52 C2CD2L C2orf72 C3orf62 C3orf70 C9orf72 CA3 CACHD1 CACNG4 CADM4 CADPS CALD1 CAMSAP2 CAPZA1 CAST CAV1 CBARP CCDC13 CCDC18 CCDC184 CCDC50 CCN1 CD247 CD274 CD44 CD47 CD82 CDC42BPA CDCA8 CDH13 CDH8 CDK20 CDKN1B CDKN2B CDKN2D CDV3 CELF3 CENPB CENPF CENPL CENPV CEP350 CEP55 CEP57L1 CEP85 CER1 CERK CFAP46 CFAP90 CFL2 CHL1 CHN2 CHRNB2 CHST10 CIBAR1 CKAP4 CKLF CLCC1 CLGN CLK2 CLSPN CLSTN2 CLVS2 CMPK1 CMTM7 CNIH2 CNN1 CNRIP1 CNTN2 CNTN3 CNTN6 COL11A1 COL12A1 COL15A1 COL1A2 COL4A1 COL4A2 COL5A2 COL5A3 COL6A6 COLEC12 COMMD3 COP1 CORO1C COTL1 CPA4 CPE CPLX2 CPS1 CPTP CREB3 CREB5 CRTC3 CSF1 CSPP1 CST3 CTNND2 CTPS1 CTSZ CTXND1 CX3CL1 CXCL14 CXXC4 CYB5R1 CYP1B1 CYP26B1 DAAM2 DAB2 DACT3 DAGLA DAPK2 DCHS1 DCLRE1B DCT DDHD2 DDIT4L DDX20 DEGS1 DENND1B DIPK1C DIRAS2 DIRAS3 DKK2 DLC1 DLL3 DMGDH DNAAF11 DNAH14 DNAJC1 DNER DNM3 DOCK10 DPF3 DPY19L1 DPYD DPYSL2 DRD2 DRD4 DTNA DUSP28 DUSP3 DYRK3 DZIP1L E2F2 EBF3 EDN1 EDNRA EFR3B EGFR EHD1 ELAVL3 ELOA ELOVL2 EMILIN2 EML6 EMP1 EMP3 ENDOD1 ENTREP2 EPHA2 EPHA3 EPHA7 EPHB1 EPHB3 EPHX4 EVL EXO1 EXOSC10 EYA2 EYA4 FAF1 FAM107A FAM107B FAM111B FAM181A FAM219A FAM43B FAM89B FAT3 FBXO42 FBXO43 FGF10 FGF14 FGFBP3 FHL1 FILIP1 FILIP1L FIRRM FNDC4 FNIP2 FOSL2 FOXB1 FOXP1 FRMD3 FRMD4B FRMD6 FRY FST FYTTD1 GABRA2 GABRB2 GALNT10 GALNT18 GARIN1B GAS2L3 GDPD5 GGH GLB1L2 GLCE GLIPR1 GLMN GLRB GLRX2 GNB1 GNB4 GNG11 GNG5 GNPDA2 GOLGA1 GORAB GPD2 GPN2 GPR135 GPR161 GPR20 GPRASP2 GREB1 GRIA1 GRIA3 GRIK3 GRM1 GSC GSDME GSTM3 GTF2B GUCY1A2 H1-10 HBEGF HDAC9 HES4 HES5 HES7 HEY1 HLF HOMER2 HOOK3 HPSE2 HS2ST1 HS3ST3A1 HS3ST3B1 IDH2 IFFO2 IFI16 IFT25 IGFBPL1 IGSF11 IL11RA IL17D IL32 INA INHBB INSM1 IP6K1 IPO13 IPO9 IQGAP3 IRF2BP2 IRS1 ITGA11 ITGA4 ITGB1 ITGB1BP1 ITGB8 ITPRIPL2 JAG1 JAK2 JOSD1 JPH2 JRKL JUN KANSL3 KAZN KCND3 KCNK2 KCNMB1 KCTD11 KCTD20 KIAA1549L KIAA1755 KIF14 KIF18A KIF1B KIF7 KISS1R KLHDC1 KLHDC8A KLHL13 KLHL2 KLHL31 KLHL32 KMT5A L1CAM LAMA4 LGALS3 LGALS8 LGALSL LIN9 LINS1 LIX1L LMNA LOXL4 LRP1B LRRC3 LRRC8C LRRN2 LSM11 LTBP1 LUM LUZP2 LYPD1 MAB21L1 MACIR MAGI3 MALT1 MAMLD1 MAN2B2 MANEAL MAP3K14 MAP3K20 MAP4K4 MAP6D1 MAP7D1 MAPKAPK2 MARCKS MARCKSL1 MBNL1 MBOAT2 MCAM MCUB MED8 MEF2C MEIS1 METTL24 MEX3A MFN2 MGAT5 MICAL2 MKNK1 MLLT11 MLLT3 MMP19 MPC2 MPEG1 MPZ MRAS MRC2 MROH8 MRPL24 MRTO4 MSTO1 MT2A MTCL3 MTF1 MTFR1L MTMR1 MTMR6 MTR MTUS2 MXRA8 MYBL1 MYO16 MYOCD MYOF NAB1 NABP1 NCAM2 NCKAP5 NDNF NDRG1 NEDD9 NEK2 NEK6 NES NEUROD4 NEXMIF NFASC NFKB1 NHLH1 NHSL1 NID1 NID2 NIPSNAP3A NKAIN2 NKX6-1 NKX6-2 NNT NOD1 NOG NOL4 NOL9 NR4A3 NRN1 NSG2 NTN4 NUDT11 NUDT19 NUF2 NVL NXPH2 OAS3 ODF2L ONECUT2 OPTN ORAI2 OSBPL5 OSBPL6 OSMR OTULINL OXCT1 P2RX7 PABPC5 PAG1 PALM2AKAP2 PAPPA PAPPA2 PBK PBX4 PCDH15 PCDH19 PCDH8 PCDH9 PCDHGC3 PCGF5 PCSK2 PCSK6 PDE10A PDE1C PDE3B PDE4B PDE4D PDLIM3 PDP1 PEA15 PELI3 PEX10 PEX11A PFN2 PHF19 PHF24 PHYHIPL PI15 PI4KB PICALM PID1 PIGBOS1 PIK3C2B PITHD1 PLAGL1 PLCB4 PLCXD3 PLEKHG3 PLEKHO1 PLK3 PM20D2 PNRC2 POGK POLR3GL POPDC1 PPARGC1A PPIL6 PPP1R14C PPP1R15A PPP2R5B PPP3CC PRDM2 PRELP PRKACB PRKCA PRKCE PRMT8 PRR5L PRXL2A PRXL2B PSD3 PSTPIP2 PTGFRN PTPN21 PTPRM PTX3 PXYLP1 RAB27B RAB9B RABIF RADIL RADX RALB RARB RARRES1 RASSF1 RASSF2 RB1 RBFOX1 RBM20 RCAN1 REEP1 RELL1 RFTN1 RFTN2 RFX2 RGS20 RGS4 RGS5 RHOBTB2 RIC8B RIOX2 RND1 RNF122 RNF128 RNF144A RNF157 RNF175 RNF180 RNF182 RNF19B RNF2 RNF212B RNF220 RO60 RP9 RPRD2 RPS6KA3 RPS6KC1 RRAD RRAGC RTL5 RTL8B RTL8C RUMY2 RUSC2 RYR3 S1PR1 SACS SAMD4A SAP30 SBDS SCARA3 SCMH1 SCML1 SCRG1 SCUBE2 SDC2 SDCCAG8 SDE2 SELPLG SEMA3C SEMA5A SERPINE1 SESTD1 SEZ6L SFT2D2 SGF29 SGIP1 SGSM2 SH2D3C SH3GLB1 SH3RF1 SH3TC1 SH3TC2 SHC3 SHROOM3 SIK2 SIMC1 SKAP2 SLC1A4 SLC25A14 SLC25A24 SLC25A34 SLC25A51 SLC26A1 SLC27A4 SLC30A10 SLC35D1 SLC35G2 SLC39A6 SLC41A2 SLC5A9 SLC66A1 SLC6A11 SLC6A9 SLC8A1 SLC8A3 SMAD9 SMKR1 SNAP25 SNAP91 SNCAIP SNX1 SNX14 SNX7 SORBS2 SORCS1 SOX3 SPAG1 SPAG6 SPARC SPATA13 SPHK1 SPOCK1 SPON1 SPP1 SPRTN SPSB1 SPSB4 SPTB SQSTM1 SSX2IP ST18 ST3GAL6 ST8SIA1 STIL STK32B STOML3 STPG1 STS STX12 STXBP6 SUSD1 SV2C SVEP1 SVIP SWT1 SYNE1 SYNM SYNPO SYT10 SZT2 TACC1 TAF1A TAF5L TAGLN TANC2 TAS1R3 TBC1D12 TCEAL5 TCEANC2 TDRD7 TECPR1 TEK TENM2 TEX30 TGFB2 THAP3 THAP7 TIFA TIMP2 TIMP3 TIPARP TIPRL TLNRD1 TMCC2 TMCC3 TMEM108 TMEM163 TMEM255A TMEM62 TMOD2 TMPRSS5 TMSB15A TMSB15B TNFAIP3 TNFRSF9 TNFSF15 TNFSF4 TNS1 TNS3 TOX3 TPM1 TPPP3 TRABD2A TRAF3 TRIM16 TRIM45 TRIO TRMT9B TRPC4 TSEN15 TSHZ2 TSPYL5 TTL TTLL11 TTPA TTYH1 TUBA8 TUBB3 TUSC1 TXLNA TXNRD2 UBAP2L UBE2E3 UBE2J1 UBE2Q1 UBE2T UBIAD1 UBXN10 VASH1 VEGFC VGF VGLL3 VPS45 VPS72 VSTM2B VSTM4 VTCN1 VXN WASF1 WASF3 WDR13 WDR47 WDR76 WFIKKN1 WIPF1 WNT1 WNT2B YOD1 ZBED11 ZBTB18 ZBTB47 ZBTB9 ZCCHC17 ZFHX3 ZFPM2 ZHX3 ZMYND10 ZNF132 ZNF2 ZNF280B ZNF362 ZNF367 ZNF468 ZNF512B ZNF536 ZNF540 ZNF565 ZNF611 ZNF618 ZNF669 ZNF703 ZNF704 ZNF784 ZNF800 ZNHIT6 ZSCAN5A ZYG11B
Column: 12915_2022_1324_MOESM4_ESM.xlsx-Cluster_b_genes__FDR_0_05-Cluster_b_genes_3

Genes (135): ADAMTSL2 ANOS1 AOC1 ASPNAT B3GNT9 BARX1 BBS9 BHLHE23 BMP8B BTNL9 C19orf81 C1QL1 C3 CCDC8 CD70 CEBPA CERCAM CHRDL1 CLEC11A CPLX1 DCPH1 DGKQ DMTN ECEL1 ELN ERFE FAHD2A FLT4 FOXC1 GABBR2 GABRA3 GALR2 GATA2 GATA5 GCGR GLT8D2 GPR137 H1-3 H4C6 HES2 HES3 HMX1 HOXB13 HPCAL4 HR IKBKE IRAK4 IRX4 ISLR2 KAZALD1 KCNH2 KCNIP3 LAMC1 LGALS3BP LHX4 LMF1 LRRC26 LY6H MADCAM1 MAGEE1 MAGEL2 MDM2 METRNL MMP11 MRPS21 MT1F MT1HL1 NADSYN1 NEUROG3 NIPA1 NLRP2 NLRP7 NPTX2 NUDT18 NXPH4 PAX5 PCDHA6 PDLIM2 PHOX2A PLEKHA2 PNMA8B PNPLA6 PRAC1 PRAC2 PRDM5 PRKG2 PROM2 PTH1R PUS7L QNG1 REEP4 RGS10 RNF212 RWDD2B SARDH SCNN1B SESN2 SETD4 SKOR2 SLC6A3 SLC9A3 SLFN5 SNX9 SOCS2 SORBS3 SOX15 SOX18 SOX8 SPINK5 SPON2 STOX2 SURF6 SYT3 TANGO2 TBC1D23 TBX1 TBX5 THEM6 TLL2 TLX1 TOX TRANK1 TRIM22 TWIST2 UCKL1 ULBP1 VAV1 ZNF114 ZNF354A ZNF454 ZNF534 ZNF596 ZNF662 ZNF701 ZNF726
Column: 12915_2022_1324_MOESM4_ESM.xlsx-Cluster_c_genes__FDR_0_05-Cluster_c_genes

Genes (127): ANOS1 ASPNAT B3GNT9 BARX1 BBS9 BHLHE23 BMP8B BTNL9 C19orf81 C1QL1 C3 CCDC8 CD70 CEBPA CERCAM CHRDL1 CLEC11A CPLX1 DCPH1 DGKQ DMTN DUOX1 ECEL1 ELN ENTPD8 ERFE FLT4 FOXC1 GABBR2 GALR2 GATA2 GATA5 GCGR GLT8D2 GPR137 H1-3 H4C6 HES2 HES3 HIC1 HMX1 HOXB13 HPCAL4 HR IRX4 ISLR2 KAZALD1 KCNIP3 LAMC1 LGALS3BP LHX4 LMF1 LRRC26 LY6H MADCAM1 MAGEE1 MAGEL2 MDM2 METRNL MT1F MT1HL1 NADSYN1 NEUROG3 NIPA1 NLRP2 NLRP7 NPTX2 NUDT18 NXPH4 PAX5 PCDHA6 PDIA2 PDLIM2 PHOX2A PLEKHA2 PNMA8B PRAC1 PRAC2 PRDM5 PROM2 PTGES PTH1R REEP4 RNF212 RNPEPL1 RWDD2B SAMD11 SARDH SCNN1B SESN2 SETD4 SKOR2 SLC1A6 SLC6A3 SLC7A10 SLC9A3 SLFN5 SNX9 SOCS2 SORBS3 SOX15 SOX18 SOX8 SPINK5 SPON2 STOX2 SURF6 SYT3 TANGO2 TBC1D23 TBX1 TBX5 THEM6 TLL2 TLX1 TOX TRIM22 TWIST2 UCKL1 ULBP1 VAV1 WDPCP ZNF354A ZNF596 ZNF662 ZNF701 ZNF726
Column: 12915_2022_1324_MOESM4_ESM.xlsx-Cluster_c_genes__FDR_0_05-Cluster_c_genes_1

Genes (106): ADGRA1 ADRA2A ANOS1 ASPNAT ATL3 B3GNT9 BBS9 BHLHE23 BMP8B BTNL9 C3 CCDC8 CD70 CDKL2 CEBPA CERCAM CHST5 CPLX1 CXCL3 DCPH1 DGKQ DGLUCY ECEL1 EDEM2 EHBP1L1 ENTPD8 ERFE FAHD2A FAM78A FLT4 FOXC1 GALR2 GATA2 GATA5 GCGR GRM6 H4C6 HES2 HEXD HMX1 HOXB13 HPCAL4 HR IRX4 ISLR2 KAZALD1 LAMC1 LHX4 MADCAM1 MAGEE1 MDM2 METRNL MT1F MT1H MT1HL1 NADSYN1 NEUROG3 NIPA1 NLRP2 NLRP7 NXPH4 PLEKHA2 PRAC1 PRAC2 PRODH PROM2 PTGES PTH1R REEP4 RNASET2 RNF212 RNPEPL1 SAMD1 SAMD11 SCNN1B SCNN1G SESN2 SETD4 SHE SKOR2 SLC6A3 SLC7A10 SLFN5 SNX9 SOCS2 SORBS3 SOX15 SOX18 SOX8 SPOCK2 SPON2 STOM STOX2 SURF6 SYT3 TANGO2 TLX1 TMEM278 TWIST2 UCKL1 VAV1 WDPCP ZNF157 ZNF354A ZNF454 ZNF726
Column: 12915_2022_1324_MOESM4_ESM.xlsx-Cluster_c_genes__FDR_0_05-Cluster_c_genes_2

Genes (572): A1BG ABCC2 ABCG2 ABHD12B ABTB3 ACAT1 ACOT7 ACSS2 ACTN2 ACYP1 ADAMTS1 ADAMTS19 ADAMTS4 ADAMTS5 ADARB2 ADCK2 ADCY7 ADCY8 ADCY9 ADGRA2 ADGRG6 ADORA2B ADRB2 AFAP1 AFP AGK AHCYL1 AHR AK3 AK5 AK7 AKR7L ALOX5 AMIGO2 ANKRD13B ANKRD18B ANKRD29 ANKRD65 ANO4 APH1B AR ARHGAP33 ARHGDIA ARHGEF28 ARHGEF6 ARIH2 ARRB1 ARSJ ATCAY ATG3 ATP10A ATP1B2 ATP6V1E2 ATRNL1 AURKA AURKB B4GALT1 B4GALT5 B4GALT6 BAG2 BAIAP3 BATF3 BAZ1A BCAR3 BDNF BEND7 BGN BHLHA15 BHLHE41 BICD2 BLVRA BMF BUB1 C3orf52 C8orf88 CA8 CACNA1C CACNB4 CAMKK2 CASP3 CASP8 CCDC112 CCSAP CCSER1 CD55 CDC25B CDK11A CDK11B CDK6 CDKN3 CDR2L CEP85L CES1 CHAD CHD5 CHPT1 CHSY1 CIB1 CKB CLDN1 CLDN10 CLIC4 CLUH CNIH3 CNNM1 CNOT6L CNR1 COL1A1 COL23A1 COL24A1 COL25A1 COL6A3 CPAP CR1 CRACR2A CREB3L2 CRYBG3 CRYL1 CSDC2 CTCFL CXCL6 CYB5R2 CYBRD1 CYP2J2 CYRIA DAB1 DACH2 DACT1 DBT DDAH1 DDN DECR1 DENND2C DENND3 DEPP1 DESI1 DGKA DGKB DIAPH3 DIPK1A DLEU7 DOCK4 DOCK5 DOP1B DPP6 DSEL DUSP16 DYNLT5 E2F8 ECHDC3 EDIL3 EDNRB EEA1 EEIG2 EGF EGR1 EGR2 EIF2AK2 EIF2AK3 EIF4E3 EIF5AL1 ELF3 ELL2 EMILIN3 ENO2 EPAS1 EPB41L2 EPB41L3 EPSTI1 ERBB4 ERO1A ETNK2 ETS1 ETV6 FAM114A1 FAM162B FAM171A1 FAM184A FAM241A FAR2 FBLL1 FBLN5 FBXO32 FBXO45 FGD5 FGF13 FGF22 FHL2 FOXJ2 FOXM1 FZD9 GADD45G GALNT14 GAS7 GCSAM GFPT1 GNB5 GNG12 GNG4 GOLIM4 GPR137B GPR37 GPR50 GPR63 GPT2 GRHL1 GRIA4 GRIN2B GRIN3A GRM8 GUCA1B GYG1 GYPC HACD1 HADH HCLS1 HEBP1 HECA HELZ2 HERC3 HFE HIVEP2 HLA-A HLA-B HPCAL1 HS3ST1 HS3ST2 HSF2BP HSPB8 HTR6 HTRA3 HYCC1 IGSF22 IL12RB2 IL17RC IL20RA IL6R INCENP INPP1 INPP5J IRAK2 IRF2 ISG15 ITGA1 ITGA7 IVNS1ABP JAK1 JAKMIP2 JAM2 JDP2 JMJD6 JUNB KCNA6 KCNB2 KCNC4 KCNF1 KCNG1 KCNH7 KCNJ4 KCNQ3 KIAA0930 KIF13B KIF18B KIFC3 KLF10 KLF5 KLHL29 KLHL4 KLRG2 KNSTRN KPNA2 KREMEN1 L3MBTL4 LASP1 LBH LCP1 LDB3 LDLRAD4 LIMA1 LIMS1 LINGO2 LMCD1 LPCAT2 LPGAT1 LPL LRATD2 LRCH1 LRCH4 LRP4 LRRC59 LRSAM1 LYPD6 LZTS1 MACF1 MAML2 MAN1A1 MAOA MAST1 MATN3 MCTP1 MDFI ME1 MEF2D MGAT4A MGAT4C MICAL1 MICALL1 MICOS10 MID1 MIDEAS MIMS2 MKX MLXIP MME MORC4 MPP3 MPV17L MRAP2 MSN MSRA MTFR1 MTMR11 MTSS2 MUC12 MX1 MX2 MYCBP2 MYH2 MYRIP NADK NALCN NAV2 NCOA4 NCR3LG1 NECAB1 NFATC1 NHS NIBAN1 NIPA2 NOD2 NPY5R NR1I2 NR3C1 NR4A1 NRDC NRK NSG1 NUAK1 NUDT15 NXPE3 OCA2 OGFRL1 OLFML2B OVGP1 OXER1 P2RY2 P3H2 PABPC4L PAQR9 PARM1 PARP9 PARVB PCDH11Y PCSK1N PDGFC PDPN PFKP PHKA1 PHLDA1 PHLDA2 PHLDB3 PIEZO2 PLA2G4A PLAC9 PLAUR PLD1 PLEKHH2 PLP1 PLP2 PLSCR4 PNMA3 PNPLA3 PNPO POU2AF3 PPA1 PPM1E PPP1R13B PPP1R16B PPP1R3D PRKAG2 PRKG1 PRNP PROM1 PRR11 PRRG1 PRRG3 PTGER4 PTPN18 PTPRB PTPRE PTPRU PVR PXDC1 PYGL QRFPR RAB11FIP5 RAB31 RAD54L RAG1 RAI14 RANGAP1 RAPGEF4 RAPGEF5 RASL11B RASSF4 RASSF5 RCAN2 RENBP RFX1 RGS7 RGS7BP RHOQ RND3 RPIA RRM2 RSU1 RTL8A RUBCN RUBCNL RUNDC3B RUNX1 RUNX3 S100A10 S100A11 S100A6 SAMD12 SATB2 SCARA5 SCARF2 SCFD2 SCG2 SDHC SEMA3D SEMA7A SEPTIN3 SEPTIN6 SERGEF SERINC2 SERPINB6 SERTM2 SFXN3 SGK1 SH3GL2 SHISA9 SIAH2 SLC15A3 SLC16A7 SLC25A25 SLC25A30 SLC25A43 SLC27A6 SLC35C1 SLC35D3 SLC35F2 SLC45A1 SLC46A1 SLC47A1 SLC4A4 SLC4A7 SLC52A2 SLC5A2 SLC6A15 SLC7A5 SMARCA2 SMS SMURF2 SNAPC3 SNPH SOCS3 SOCS7 SOD1 SORT1 SOWAHC SPAG5 SPATA12 SPATS2L SPIRE1 SPOCK3 SPTSSA SRM SRPX SRXN1 ST3GAL1 ST3GAL4 ST6GAL2 STAC STAMBPL1 STARD13 STARD8 STUM SYDE2 SYNJ2 SYT2 SYT4 TAC1 TACSTD2 TAGLN2 TAX1BP3 TBCD TBX3 TCEAL3 TCF15 TCF7 TEAD3 TENT5A TEX15 TEX19 TFPI2 TGFB1 TGFB1I1 TIMP1 TIPE3 TLR2 TMEM117 TMEM130 TMEM178A TMEM184B TMEM229B TMEM74B TNFAIP2 TNFRSF1B TNNI1 TNNT2 TNRC6C TP53INP2 TRHDE TRIB3 TRIM47 TRIM5 TRPS1 TSKS TSPAN2 TSPO TTC39C TUBB2A TXNRD1 UBE2O UBL4A UNC13B UPK3B USP48 UTRN UVRAG VAV3 VEPH1 VLDLR VWC2 WASL WHAMM WWC1 WWC3 WWTR1 ZCCHC12 ZDHHC2 ZHX2 ZNF215 ZNF385B ZNF469 ZNF684 ZNF697 ZNF792 ZNRF3
Column: 12915_2022_1324_MOESM4_ESM.xlsx-Cluster_d_genes__FDR_0_05-Cluster_d_genes

Genes (204): A4GALT ABCA7 ABRACL ACADSB ACSS3 ADAM28 ADAMTS16 ADAMTS7 ADAT3 ADGRV1 ADRA2B AHNAK2 ANKRD35 AP1G2 APOE ARL11 ASS1 ATF4 ATP5ME ATRX AVL9 B3GALT1 BCKDHA BCL2L12 BEND3 BEST4 BICD1 BRWD3 BTF3 C1QBP C5orf63 CACNA1B CACNA1F CACNA2D2 CACNG8 CAPN11 CARD10 CD200 CD52 CD86 CEACAM19 CEBPZOS CFAP298 CIB2 CNNM3 COCH COL14A1 CTSA CTSD CXXC5 DBI DDTL DGAT2 DHRS11 DOK4 DRC12 DSP DTNB EBP ECSCR EGFL7 EME2 ERBB2 EXOSC5 FAAH2 FAM162A FAM174C FAM241B FBLN2 FGFR1 FREM2 FURIN GALNT7 GARIN5A GDPD2 GPR18 GRIK2 GSTO2 H4C16 HACL1 HAS3 HSBP1L1 HYLS1 IGSF1 IMPDH2 ISYNA1 KCNN2 KDR KIF26A KIFC2 KLHL14 KRTDAP LGR6 LNX1 LRG1 LRIG1 LRP1 LRRTM4 MATK MBTD1 METTL26 MGST2 MIX23 MMP17 MRO MRPL28 MRPL41 MRPL52 MRPS12 MYBPC2 MYO1H MYO5B MZT2A NDUFA3 NDUFS8 NEK8 NFAM1 NLGN4Y NOP10 NOS3 NPM3 NPY1R OLFML3 OTOGL OXLD1 P2RY13 PABPC1L PCCA PCDH1 PCDH11X PCDHA11 PDCL3 PDE11A PIH1D1 PINLYP PIP4P2 PIPOX PLBD2 PLEKHA5 PRKAR1B PRMT1 PROC PROKR1 PRSS12 PSIP1 PSMB10 PSMB3 PTCD1 PTPRG PTPRZ1 RABEP2 RBP1 RHEBL1 RIPOR3 RPL22L1 RPL28 RPL36AL SACK1B SDHD SEMA4B SETD6 SLC13A3 SLC22A31 SLC25A1 SLC29A1 SLC2A3 SLC7A7 SLC7A8 SLIRP SMIM1 SPAG4 SREBF2 STAG3 STEAP1 SUN1 SYNDIG1 SYP TAS2R20 TBX10 TCEAL8 THSD7A TIMM23B TMEM200B TMEM238 TMEM37 TMSB4X TMTC3 TNFRSF11A TRAPPC5 TTN TYW3 UQCC3 USH1G UST VN1R1 WDR46 WFDC2 WIF1 ZIC3 ZMYND8 ZNF107 ZNF217 ZNF587B ZNF883
Column: 12915_2022_1324_MOESM4_ESM.xlsx-Cluster_e_genes__FDR_0_05-Cluster_e_genes

Genes (295): A4GALT ABCA7 ABCD1 ABRACL ACADSB ACSS3 ACTN3 ADAM28 ADAMTS16 ADAMTS7 ADGRV1 ADRA2B AHCYL2 AHNAK2 ALPL ANKRD35 ANXA4 AP1G2 APOE ARHGAP31 ARL11 ARL2 ASS1 ATF4 ATP5ME ATRX AVL9 B3GALT1 B4GALT4 BCAS4 BCKDHA BCL2L12 BICD1 BLOC1S1 BRWD3 BST2 BTF3 C14orf93 C1QBP C5orf63 CACNA1F CACNA2D2 CACNG8 CAPN11 CARD10 CASP10 CCNG1 CCNH CCR10 CD200 CD52 CD86 CEBPZOS CENPW CFAP298 CHST2 CIB2 CNNM3 COA4 COCH COL14A1 COX6B1 CTSA CTSD CXXC5 CYP4X1 DAZL DBI DECR2 DHRS11 DNASE1L1 DOK4 DPH6 DPY30 DRC12 DSP DTNB EBP ECSCR EGFL7 ERBB2 ERICH2 ETS2 EXOSC5 FAAH2 FAM162A FAM174C FAM241B FAT2 FBLN2 FDFT1 FKBP4 FKBP8 FREM2 FURIN GALNT7 GARIN5A GCA GDPD2 GNPTAB GRIK2 GRN GSTO2 H4C16 HACL1 HAP1 HAS3 HIBADH HSD17B7 IFITM2 IGSF1 IMPDH2 INHA INSIG1 ISYNA1 ITM2B ITM2C KAT2A KCNN2 KDR KIFC2 KLHL14 KRTDAP LAMTOR4 LDLR LNX1 LRG1 LRP1 MAN2A1 MATK MBTD1 METTL26 MGST2 MIF4GD MIX23 MMP17 MMP23B MMS19 MPP7 MRO MRPL28 MRPL36 MRPL41 MRPL52 MRPS12 MSMO1 MVD MYBPC2 MYO5B MYOZ1 MZT2A NCCRP1 NDUFA3 NDUFA7 NDUFS8 NEK8 NFAM1 NLGN4Y NME2 NME4 NOP10 NOPCHAP1 NOS3 NPM3 NPTN NPY1R NR1H3 NT5DC1 OCLN OLFML3 OTOGL OXLD1 PABPC1L PARD6B PCCA PCDH1 PCDH11X PCDHA11 PCDHA8 PCDHA9 PCDHB16 PCDHB4 PCYT2 PDCL3 PDE11A PDIA4 PIH1D1 PINLYP PIP4P2 PIPOX PLBD2 PLEKHA5 PLIN4 PPP4R4 PRKAR1B PRKCB PRMT1 PROCA1 PROKR1 PRR13 PRSS12 PRUNE2 PSIP1 PSMA2 PSMB10 PSMB3 PTBP3 PTPRG PTPRZ1 RBP1 RHEBL1 RIPOR3 RPL13A RPL17 RPL22L1 RPL23A RPL27A RPL28 RPL36AL RPLP2 RPS16 RSL24D1 SACK1B SACK1E SCARF1 SDHD SELENOV SELENOW SEMA4B SEZ6L2 SLC13A3 SLC22A31 SLC25A1 SLC27A5 SLC29A1 SLC2A3 SLC3A2 SLC66A3 SLC7A7 SLC7A8 SLC8B1 SLIRP SMIM1 SOX14 SPAG4 SPRY1 SREBF2 STAG3 STARD4 STEAP1 STK39 SUCLG2 SUN1 SYP TBCA TCEAL8 TGIF1 THSD7A TIMM10 TLDC2 TLE1 TMC6 TMEM144 TMEM200B TMEM238 TMEM37 TMSB4X TMTC3 TNFRSF11A TNKS2 TPD52L1 TRAPPC5 TRMT112 TRPV4 TUBG2 TYSND1 TYW3 UBE2V1 UCP2 UPK1B UQCC3 USH1G UST VAMP1 WDFY1 WFDC2 WIF1 ZFAND6 ZMYND8 ZNF107 ZNF138 ZNF217 ZNF493 ZNF615 ZNF883
Column: 12915_2022_1324_MOESM4_ESM.xlsx-Cluster_e_genes__FDR_0_05-Cluster_e_genes_1

Paper: PMC9153095 (part 3 of 3)
